Paper: PMC5240128
Gene lists read by software from the paper's tables and supplementary files (Rummagene). Names were converted to human gene symbols, whatever the organism studied; row order is not kept.

Column: srep40611.nxml--Unnamed_6
Caption: stress at the CN. Protein profiles of rice embryos was extracted from 97% (control), 9**2**  Proteins with significantly increased abundance at the critical node in 0-d, 3-d, and 4-d aged rice seedsC39C34C35C36C37C33C38C40
Genes (5): CD82, CNOT11, MIEN1, POLR3E, POLR3F
